Source: Rummagene, which extracts columns of genes from supplementary tables. Genes are given as human symbols even where the study used another organism, and not in the table's order.

Genes (5): DIO2 EYA3 GAPDH KISS1 KISS1R
Column: aab-63-451.nxml--Gene_name
Caption: Primers of studied genesDIO2EYA3GPR54KISS1GAPDH

Paper: PMC7810231
